Paper: PMC6988623
Gene lists read by software from the paper's tables and supplementary files (Rummagene). Names were converted to human gene symbols, whatever the organism studied; row order is not kept.

Column: Table_2.xlsx-TableS2_MPI_TrainingSet-Interactor2
Caption: from the RAID database are listed in the Supplementary Materials ( Table S1 , **Table S2**)  2521 experimentally verified protein-miRNA interactions  Click here for additional data file
Genes (93): ACLY, ADARB1, AGO1, AGO2, AGO3, ALKBH5, BCL2L1, BCL2L2, BNIP3L, BRAF, CAPRIN1, CBX3, CD302, CDK6, DDIT4, DGCR8, DND1, DUSP5, DUSP6, E2F3, EGFR, EIF4A3, ELAVL1, ESR2, EWSR1, FMR1, FUS, FXR1, FXR2, GJA1, GSK3B, H2AX, HLA-G, HMGA1, HNRNPA1, HNRNPC, HNRNPD, HNRNPK, HOXD10, HSPA5, IFNA1, IGF2BP1, IGF2BP2, IGF2BP3, ING1, KCNH2, LIN28A, LIN28B, MBNL1, MCL1, MED13, MEIS1, MMP13, MMP2, MOV10, MSI2, MYC, NCBP3, NOS3, NRP1, NTRK3, PDLIM7, PIM1, PPARA, PPP1R10, PTBP1, PTEN, PTPA, PTPN11, PTPN22, QKI, RHOB, RTCB, SMAD1, SMAD5, SOCS3, SOX9, SRSF1, STAT3, TAF15, TBK1, TGIF2, TIA1, TIAL1, TNRC6A, TOP1, U2AF2, UPF1, VEGFA, WNT5A, ZBTB16, ZC3H7B, ZFP36

Column: fgene-10-01341.nxml--Protein
Caption: 20 interactions that are top ranked in our results. These interactions are recorded in **Table 2**  20 top-ranked predictions from this workDGCR8EIF4A3LIN28AFUSLIN28BFMR1
Genes (6): DGCR8, EIF4A3, FMR1, FUS, LIN28A, LIN28B
